Gene lists read by software from the paper's tables and supplementary files (Rummagene). Names were converted to human gene symbols, whatever the organism studied; row order is not kept.

Genes (5): C2, C3, C4A, C5, C6
Column: materials-17-03986.nxml-Table_1-Series

Paper: PMC11356264
